Gene lists read by software from the paper's tables and supplementary files (Rummagene). Names were converted to human gene symbols, whatever the organism studied; row order is not kept.

Genes (6): CD40 CD163 MRC1 CD80 CD274 CD86
Column: 408_2025_868_MOESM1_ESM.pdf-0-Marker

Paper: PMC12832589
